Paper: PMC12268362
Source: Rummagene, which extracts columns of genes from supplementary tables. Genes are given as human symbols even where the study used another organism, and not in the table's order.

Column: scr-11-01-25-0181.nxml-Table_3-Mutated_protein
Genes (7): CFHR2, EPHB1, EPS15, IL15, SMARCC2, TENM1, TMEM233
